Paper: PMC5406662
Gene lists read by software from the paper's tables and supplementary files (Rummagene). Names were converted to human gene symbols, whatever the organism studied; row order is not kept.

Column: AN20758251-09-01-068.nxml--Increased_level_of_methylation
Caption: **Table 2**  Structures of KV-channels alone and in complex with charybdotoxin used in homology modeling studiesiRLOC284661CD1CRTKNRAET1LGPNMBMGMTDNAH9BAHCC1
Genes (10): EBF3, ZFP42, TMEM132C, AJAP1, ZFP28, IZUMO2, PTPRN2, IRX1, CBLN4, REC8

Column: AN20758251-09-01-068.nxml--Decreased_level_of_methylation
Caption: **Table 2**  Structures of KV-channels alone and in complex with charybdotoxin used in homology modeling studiesiRLOC284661CD1CRTKNRAET1LGPNMBMGMTDNAH9BAHCC1
Genes (8): BANK1, ZNF568, ZNF454, ZFP42, ZNF829, ZFP28, ZNF626, H1-1

Column: AN20758251-09-01-068.nxml--Unnamed_2
Caption: **Table 2**  Structures of KV-channels alone and in complex with charybdotoxin used in homology modeling studiesiRLOC284661CD1CRTKNRAET1LGPNMBMGMTDNAH9BAHCC1
Genes (17): TBX5, ARHGAP23, AFF2, AJAP1, MYH14, DPP6, HS3ST4, GNA14, RBFOX1, SIM1, TMEM200C, CCDC102A, ZFP42, FIGNL2, ARHGAP22, SHISA6, PAX8

Column: AN20758251-09-01-068.nxml--Unnamed_3
Caption: **Table 2**  Structures of KV-channels alone and in complex with charybdotoxin used in homology modeling studiesiRLOC284661CD1CRTKNRAET1LGPNMBMGMTDNAH9BAHCC1
Genes (12): TCERG1L, ZNF311, MARCKS, MGMT, SHISA6, GALNT9, AJAP1, GCM2, TMEM121, DPP6, BAHCC1, CHL1

Column: AN20758251-09-01-068.nxml--Unnamed_5
Caption: **Table 2**  Structures of KV-channels alone and in complex with charybdotoxin used in homology modeling studiesiRLOC284661CD1CRTKNRAET1LGPNMBMGMTDNAH9BAHCC1
Genes (7): RTKN, DNAH9, GPNMB, MGMT, BAHCC1, CD1C, RAET1L
